Paper: PMC7842070
Source: Rummagene, which extracts columns of genes from supplementary tables. Genes are given as human symbols even where the study used another organism, and not in the table's order.

Column: 12872_2020_1819_MOESM3_ESM.xlsx-Q_0_1_fold_change_1_2-Gene_name
Caption: the properties of tryptic peptides (Fig. 1d). In total, we identified 4489 proteins including **3**  Additional file 3. Results of the proteomic study
Genes (470): MCCC2, CLU, MTCH1, UCHL1, ARMCX3, FLII, COL15A1, NDUFB5, VWF, MRPL12, MRPS10, MAP4, UFC1, NDUFS6, ALAD, MB, OGN, POPDC1, CAT, DPP7, SFRP1, HAPLN1, EPB41L2, ESAM, MRPL39, SERPINH1, FGL2, RAC2, CTNNB1, TPM1, NDRG4, FBLN2, MFGE8, INMT, AKR1B1, COL6A1, MYADM, SNRPD3, CD55, MYO18B, PCCB, CAP1, LTBP4, NQO1, ENG, TPM3, COL4A2, STOM, MAP1A, ESYT2, FLOT2, TRDN, TIPRL, ALDOC, RUVBL2, TIMM10, BLVRB, CFB, ABAT, LANCL1, GNB4, MDH2, DGLUCY, DDAH2, LRP8, PCCA, COX7A2L, AHNAK, RTN4, MARCKS, NIPSNAP3A, MYOZ2, LOC102723407, COL8A1, TTLL12, CD5L, ALDH1L1, ASAH1, TIMM13, DPYSL3, CACNA2D1, APOC2, ARPC1B, HSPG2, CP, C2, AGT, FGG, PDGFRB, ADISSP, COX7C, OTUB1, VCAN, ALDH1A1, HLA-DRA, ATP6V1E1, ISOC1, FASTKD2, ACSM1, COL6A6, CD9, PTGFRN, PCOLCE2, COL18A1, TMX1, RETN, EIF2AK2, SRSF2, SPARC, MYH4, RGN, DTD1, GPC1, MAPK9, RPL4, PRPH, MDH1, DPT, HDDC2, BCS1L, ALDOA, TNXB, SULT1A1, FHL1, COX7A1, HSPB6, TPM2, UQCRB, RAP1B, ARPC5, SERPINB1, RPL29, MYOC, VAT1, C12orf57, HMGB1, NNMT, TFRC, CMYA5, OLFML1, ANXA2, LRP1, AGRN, CNOT12, EMILIN3, ADRM1, ITGAV, ITGB1, ISCA2, GFPT1, NUDT21, HDHD2, ARPC2, PLCXD3, PYGM, TMT1A, COXFA4, S100B, CRYM, GNB2, NUP205, CPB2, DEFA3, PPIF, THBS4, FBN1, ACTC1, SEPTIN11, NDUFA2, HEXB, EFEMP2, TPSAB1, HNRNPA3, RAB4A, CDK4, RPL23, MYH14, GYG1, STEAP4, PFKL, GSTT2B, GOLIM4, HIBCH, TAGLN, ELMO1, GLO1, PKP2, TMEM143, ATP1A1, PAFAH1B2, HHATL, SLC27A1, CHCHD10, JCHAIN, CNN1, FIS1, CDH5, ACO1, ATP5ME, SMPX, AGO2, TINAGL1, GPT, DHRS7B, EXOC7, PPM1K, PLIN4, MYBPHL, LAMTOR2, ITGA1, FBN3, HPR, SLC44A2, HTRA1, ARHGDIB, GPNMB, AKR1A1, ATP2A2, TMED5, MYO18A, GFUS, PECAM1, POTEI, PPA2, ADH1B, AK1, H2BC13, ASS1, RPS27A, FARP1, AMBP, MYOM2, L2HGDH, FASN, ABCA8, QPRT, CFAP57, PKIA, PCOLCE, PYURF, S100A1, ATP5F1B, BGN, COPS4, AKAP12, AK2, NRAP, CHGB, TMED9, FLT1, C1QC, PODN, CILP, NTN1, TIMP2, SUOX, TPPP, HNRNPUL2, STING1, HBB, MYH6, CTSZ, FLOT1, ACTR1B, COPG2, MATN2, LCP1, ANK1, LRPAP1, IQGAP1, CTSD, SLC27A6, PACSIN3, FHL2, AIFM1, TNC, TIMM8A, TNNI3, PLA2G2A, NRP1, SPTB, MTFR1L, GUK1, PRDX6, DCN, NUCB2, GSTT1, GPD2, EHD1, TMT1B, UQCC2, CAPN2, PSMB8, COL12A1, SMTN, CFD, ATP1B3, PRDX1, C6, LTBP1, WASHC4, NAMPT, COX6C, SEPTIN6, APOC1, MMRN2, YWHAQ, ANKMY2, CALB2, IFI16, SULT1A4, DBNL, ACTR1A, HSDL1, DHRS7C, IGFALS, CSK, UQCRQ, MFAP4, SSC5D, RPLP1, FN3K, SPTA1, MRPS7, RAB7A, PDK1, HP, CAVIN3, CD163, DNAJB4, EFEMP1, MRPL19, ASPG, GSTK1, CA1, HSPA2, PRNP, CFHR1, SLC4A1, KLHL41, COL6A3, ECHDC3, COL4A1, FITM2, CKM, PML, CD44, PTN, LTBP2, SOD3, FHIT, SRL, TACO1, ECH1, CST3, PLVAP, FN3KRP, MPI, AP2A2, MT-ATP8, ACSF2, RAP1A, FAM114A1, SERPINA5, NEK7, MECP2, AOC3, PITRM1, DECR1, NIBAN2, NES, SRPX, PHYHD1, STMN1, PCBP1, MRPS31, CA2, HBG2, DDT, NLN, MFAP2, LDHC, DPYSL2, S100A13, MAMDC2, DKK3, SPR, PPP3CA, SPON1, IGFBP2, IRGQ, DNAJB9, GSTO1, RPL31, CDH2, ITLN1, HMOX2, STAT3, SCO1, RPL12, CD59, CSRP2, PLTP, NNT, TNNC1, ITGA7, SNTB1, HIP1, TNNI1, NPTN, ERP44, SPATA20, ATP5PF, ATP5PO, CFH, TUBA4A, FAM177A1, ANPEP, PXDN, ECHDC1, ALOX15, OLFML3, TYMP, MYOT, GGT5, SLC8A1, SPP2, NT5E, SQOR, EMILIN2, IGFBP5, DPP3, RPS15A, TSPAN9, SORBS2, OBSCN, CFHR5, VLDLR, TBC1D24, STRN, HSD17B8, PGAM2, NDUFS3, PTPRC, TMEM109, RAB12, F13A1, PDLIM4, APCS, EMILIN1, TGFBI, CAPG, FLNB, ARPC4, CD14, PRG4, COA3, HIBADH, MRPL46, UQCRH, NPPA, ARF6, MFAP5, FBXO7, IGFBP7, COL6A2, MYOF, MYH7, CORO1A, BPGM

Column: 12872_2020_1819_MOESM3_ESM.xlsx-Q_0_1_fold_change_1_3-Gene_name
Caption: the properties of tryptic peptides (Fig. 1d). In total, we identified 4489 proteins including **3**  Additional file 3. Results of the proteomic study
Genes (321): PYURF, SQOR, CD163, CAPG, GSTT1, UQCC2, ECH1, COL4A1, CA1, CHGB, CHCHD10, PCCA, LTBP1, CORO1A, DNAJB9, SPR, DDT, HSD17B8, MECP2, MRPL46, MYH4, HDHD2, NIPSNAP3A, ARPC5, IGFALS, PTGFRN, ASPG, HHATL, RETN, PDK1, FASTKD2, NPPA, ISOC1, POTEI, PXDN, TMEM109, NT5E, FAM177A1, FN3KRP, TPPP, YWHAQ, ALDH1A1, TNNC1, MYH6, COL6A2, CD14, ITLN1, PRG4, SERPINA5, DTD1, COL15A1, TFRC, MYOC, AKR1B1, CD55, UCHL1, SLC8A1, PAFAH1B2, NDRG4, ANK1, RPL31, CTNNB1, S100A1, MRPL19, GPNMB, MAMDC2, SLC4A1, FLT1, TPM1, FBN3, NRP1, MYBPHL, ABCA8, DKK3, C6, SPARC, GNB2, MYOT, RPL23, TPM3, DPP3, PCOLCE, NIBAN2, CAVIN3, PCCB, TGFBI, ATP5ME, FITM2, LRP1, PPA2, CD9, TINAGL1, H2BC13, NRAP, VWF, SSC5D, CLU, AMBP, GPD2, SPP2, SCO1, PLA2G2A, MAP1A, LDHC, NQO1, AKAP12, CACNA2D1, GLO1, CRYM, EMILIN1, GPT, SEPTIN6, VLDLR, PLVAP, ALAD, DBNL, TRDN, SRL, RAB12, AK1, ACSM1, PTPRC, FIS1, PKIA, CILP, CD59, C2, ESAM, PRNP, HSDL1, RPL29, MTFR1L, GSTO1, AKR1A1, PYGM, NUCB2, CDK4, LTBP2, ASAH1, DHRS7B, HBB, GSTT2B, PCOLCE2, PHYHD1, HTRA1, APCS, COL6A1, DPP7, LRP8, MFGE8, SRSF2, TACO1, TNXB, GGT5, EFEMP1, VAT1, ERP44, PRPH, EHD1, PRDX1, HSPG2, CALB2, BGN, CDH5, AGRN, COL12A1, FHIT, LCP1, CSRP2, KLHL41, MAP4, MCCC2, CFHR5, ARPC1B, FBLN2, C1QC, MFAP4, SFRP1, INMT, RAC2, CKM, MYH14, PLTP, ALDOC, ACTR1B, ATP5PO, ITGA1, ANXA2, GPC1, CA2, RPS15A, MYH7, PTN, AHNAK, TNNI3, IGFBP7, ARHGDIB, PRDX6, CFD, SRPX, OLFML1, SLC27A6, FGL2, FLOT1, FBXO7, RAB4A, JCHAIN, CD44, QPRT, TNC, ENG, FAM114A1, ACTR1A, DHRS7C, SULT1A1, COL6A6, RGN, PGAM2, S100A13, ITGAV, PODN, ASS1, STEAP4, ADRM1, HLA-DRA, FLOT2, SPTA1, TIMM10, PDGFRB, EFEMP2, COX7A2L, MPI, SORBS2, ARPC4, ARMCX3, SPATA20, SOD3, ECHDC3, HIP1, LOC102723407, MATN2, COL8A1, STOM, DEFA3, IRGQ, MFAP2, CFHR1, HSPA2, DDAH2, ITGB1, PLCXD3, TYMP, IFI16, DGLUCY, TSPAN9, APOC2, CAT, VCAN, HBG2, MYO18B, COX7A1, AGO2, PLIN4, UQCRB, OBSCN, IGFBP2, COL4A2, COPG2, DNAJB4, CTSD, LAMTOR2, CST3, NTN1, SPON1, FBN1, CNOT12, HAPLN1, PECAM1, EMILIN3, MRPS31, TPM2, MRPS7, SERPINB1, ATP1B3, COL6A3, NNT, NEK7, ALOX15, ADH1B, IGFBP5, ATP1A1, S100B, BCS1L, SLC44A2, COL18A1, HP, DCN, PML, FHL2, COX7C, AGT, STING1, HDDC2, TMT1A, TIMP2, OLFML3, ABAT, UQCRQ, NNMT, MFAP5, TIMM13, TMT1B, STRN, HPR, HEXB, ALDH1L1, GFPT1, EMILIN2, AK2, ARF6, GNB4

Column: 12872_2020_1819_MOESM3_ESM.xlsx-Q_0_1_fold_change_1_5-Gene_name
Caption: the properties of tryptic peptides (Fig. 1d). In total, we identified 4489 proteins including **3**  Additional file 3. Results of the proteomic study
Genes (168): MFAP5, TNXB, MFAP4, CFHR1, CAPG, TNNI3, PLVAP, OLFML1, NEK7, SULT1A1, GPC1, ITGA1, VWF, TINAGL1, TACO1, GFPT1, SOD3, COL6A1, GPT, HEXB, UCHL1, LTBP1, IGFBP7, ECHDC3, MYH7, SPON1, PRDX1, TMT1A, CILP, MYOC, ARMCX3, COL6A3, DPP7, GNB4, LRP1, LDHC, APCS, TPM2, AK2, ANK1, TYMP, MYO18B, LAMTOR2, CA2, MYH4, RPL31, ABCA8, GPD2, FN3KRP, ACSM1, NQO1, ABAT, NTN1, GPNMB, HBB, PTPRC, COL6A2, HTRA1, SPTA1, FHL2, SPP2, SLC4A1, DHRS7C, CFHR5, FLT1, RPL29, EMILIN2, S100A1, MAMDC2, GSTO1, H2BC13, ALAD, NNMT, RETN, HBG2, RAB12, STING1, ISOC1, TNC, ADH1B, AMBP, HIP1, SORBS2, CD9, MYBPHL, CD44, COL6A6, SRPX, GGT5, ALOX15, EFEMP2, MYOT, LTBP2, FBLN2, PKIA, SSC5D, TPPP, PLA2G2A, SPARC, COL8A1, PTN, RAC2, MFGE8, IGFBP5, OLFML3, FITM2, DDT, HLA-DRA, CORO1A, QPRT, PCOLCE2, EMILIN1, CKM, NPPA, EMILIN3, MECP2, DHRS7B, CALB2, SFRP1, CFD, NT5E, HDDC2, ASPG, LRP8, SLC27A6, PODN, CAT, PDGFRB, PLTP, CSRP2, POTEI, LCP1, NRAP, FLOT1, DTD1, CD55, TRDN, HSPA2, GSTT2B, FBN1, FGL2, TGFBI, CD59, COX7A1, CLU, ARPC1B, FBXO7, CTNNB1, MFAP2, NIPSNAP3A, JCHAIN, HAPLN1, CA1, ARPC4, EFEMP1, SERPINA5, CHGB, DKK3, PYGM, ENG, STEAP4, BGN, MRPL19, DNAJB9, CAVIN3, INMT, PRNP, S100A13

Column: 12872_2020_1819_MOESM3_ESM.xlsx-Q_0_1_fold_change_2-Gene_name
Caption: the properties of tryptic peptides (Fig. 1d). In total, we identified 4489 proteins including **3**  Additional file 3. Results of the proteomic study
Genes (57): PLA2G2A, HTRA1, SRPX, MYOC, DHRS7C, SPP2, MAMDC2, MYBPHL, GPC1, NNMT, ARPC4, DNAJB9, COL6A3, FGL2, HAPLN1, SSC5D, ABAT, COL8A1, LDHC, APCS, TGFBI, COL6A6, DKK3, IGFBP5, STING1, EMILIN2, CHGB, PCOLCE2, SLC4A1, PYGM, MYOT, RAC2, CFHR5, PTN, SLC27A6, FBN1, MFAP4, COL6A1, MYH7, SFRP1, CFHR1, SOD3, H2BC13, NTN1, ANK1, CLU, TNC, ALOX15, NPPA, POTEI, COX7A1, COL6A2, CD9, HBG2, MYH4, NQO1, GNB4
